Paper: PMC11211371
Source: Rummagene, which extracts columns of genes from supplementary tables. Genes are given as human symbols even where the study used another organism, and not in the table's order.

Column: Table7.XLSX-olanzapine-GeneCards-SearchResu-Supplementary_file_7_Olanzapine-GeneCards-SearchResults
Genes (348): ABCA1, ABCB1, ABCG1, ABL1, ACACA, ACACB, ACLY, ADCY7, ADGRL3, ADGRV1, ADIPOQ, ADORA2A, ADRA1A, ADRA1B, ADRA1D, ADRA2A, ADRA2B, ADRA2C, ADRB1, ADRB2, ADRB3, AGTR1, AHR, ALB, ANKK1, ANKRD33, ANKS1B, AOX1, APOA1, APOA5, APOB, APOC3, APOD, APOE, APOH, APP, ARHGDIA, ARRB2, ASS1, ATAD3B, ATP1A2, BDKRB2, BDNF, BRS3, CACNA1C, CAT, CCK, CCKAR, CCKBR, CD160, CD48, CD83, CDC42, CDC42EP4, CDH13, CDKN3, CHAT, CHRM1, CHRM2, CHRM3, CHRM4, CHRM5, CHRNA7, CHST8, CIB4, CIMIP2C, CKAP2L, CLDN1, CLOCK, CNR1, CNTNAP5, COMT, CPLX1, CPLX2, CRCT1, CREB1, CRH, CRP, CSF3, CTNNB1, CYP1A1, CYP1A2, CYP2A6, CYP2C19, CYP2C8, CYP2C9, CYP2D6, CYP3A4, CYP3A43, CYP3A5, CYP3A7, DBH, DBN1, DCP1B, DDC, DHCR7, DIO2, DRD1, DRD2, DRD3, DRD4, DRD5, DTNBP1, EDN1, EHF, EIF2AK4, EPM2A, EPO, EPOR, EXOSC2, F2, F5, FAAH, FAS, FASN, FGF7, FIGNL2, FKBP4, FMO1, FMO3, FOS, FTO, FUBP3, FXR1, GAA, GABRA1, GABRA2, GABRA3, GABRA4, GABRA5, GABRA6, GABRB2, GABRB3, GABRG1, GABRG2, GABRG3, GAD1, GALR1, GCG, GFER, GGT1, GH1, GHRL, GIPR, GLP1R, GLUD1, GLUD2, GLUL, GNB3, GPR137B, GPRASP1, GPT, GRK6, GRM2, GRM3, GRM5, GRM7, GSK3B, GSTM1, GSTM3, GSTP1, GSTT1, HCRTR1, HCRTR2, HIVEP1, HMGCR, HP, HRH1, HRH2, HRH3, HTR1A, HTR1B, HTR1D, HTR1E, HTR1F, HTR2A, HTR2B, HTR2C, HTR3A, HTR3D, HTR4, HTR5A, HTR6, HTR7, HTRA1, HTT, HUNK, IER3, IFITM1, IGF1, IGFBP1, IGSF8, IL10, IL1A, IL1RN, IL6, IMPACT, INS, INSIG1, INSIG2, INSR, ITSN2, KCNH2, KHSRP, LCE3E, LDLR, LEP, LEPR, LIMK1, LIMK2, LINGO2, LIPE, LIPF, LPL, LRRC4C, LYZL4, MAOA, MAOB, MAP3K9, MC3R, MC4R, MCHR1, MIF, MPO, MSBP1, MTHFR, MTTP, MYOZ2, NAMPT, NAT10, NCDN, NEU1, NGF, NOS1, NPC1, NPC1L1, NPC2, NPPB, NPY, NPY5R, NR3C1, NRG1, NTS, NTSR1, NXPH2, OPRD1, OPRK1, OPRM1, ORM1, OXSR1, P3H2, PAK1, PAK3, PARK7, PBX3, PDLIM5, PENK, PER2, PGP, PID1, PLA2G2A, PLA2G4A, PLAT, PMCH, PPARG, PPIG, PRDM12, PRKAA2, PRKAB2, PRKAR2B, PRKCZ, PRL, PYDC2, PYY, RABEP1, RABEP2, RAC1, RBFOX1, RELN, RETN, RGS2, RGS4, RHOA, SCAP, SCD, SCN5A, SCT, SDC3, SH2B1, SHBG, SKIL, SLC12A1, SLC12A2, SLC17A5, SLC22A1, SLC26A9, SLC29A4, SLC2A1, SLC2A4, SLC2A5, SLC32A1, SLC5A6, SLC6A2, SLC6A3, SLC6A4, SLC6A5, SLC6A9, SNAP25, SOAT2, SOD1, SOD2, SP4, SPOPL, SREBF1, SREBF2, SST, SSTR2, SULT4A1, SV2C, SYNPO2, SYT7, TAAR1, TAC1, TACR1, TAMALIN, TBC1D1, TGFB3, TGFBR2, TMCO4, TNF, TNFRSF1A, TNFRSF1B, TPMT, TRPM1, UCN2, UGT1A1, UGT1A3, UGT1A4, UGT2B10, USP53, VIPR1, WNK3, WWOX, XK, ZFP90, ZFPM2, ZNF706, ZNF93
